Paper: PMC13559350
Source: Rummagene, which extracts columns of genes from supplementary tables. Genes are given as human symbols even where the study used another organism, and not in the table's order.

Column: v1.xml-Table_1-Target
Genes (5): TAGLN FGF18 MMP2 MMP9 SPP1
